Paper: PMC5659286 (part 1 of 2)
Gene lists read by software from the paper's tables and supplementary files (Rummagene). Names were converted to human gene symbols, whatever the organism studied; row order is not kept.

Column: NIHMS893713-supplement-Table_S3.xlsx-RMS-Table_S3_Mutations_identified_in_the_patient_tumor_or_O-PDX_tumor_for_rhabdomyosarcoma
Caption: O-PDX but not the patient tumor and vice versa (Extended Data Fig. 2 and **Supplementary Table 3**)
Genes (1661): SIRPA, TMEM174, SSH1, PLEKHG5, VWF, TGM3, LDLRAD4, C8orf48, ADAMTS3, DEFB135, MEPE, TPX2, SLITRK1, CHD8, CCL19, QSER1, COL5A3, ABI1, DYNLT5, TGDS, TMPRSS11D, ADH1B, PTAFR, NFKBIE, TGFB2, CLIC5, PRICKLE1, COPA, SPATA13, KLHL6, ANKRD50, AMER1, UROC1, SLC16A1, TCHP, RSBN1L, COPS2, YDJC, RHBDF1, FUT5, HOXA10, GRIA4, RNF10, NEB, TEDC1, MAPK8IP2, MAPRE3, ELK1, CDYL2, MMP17, SYT16, SYTL2, CDH26, ACACA, QTMAN, ZNF442, S100A12, TUBA3C, SLC35B4, TUBB3, LYPLA2, CRIPTO3, ULK4, AADACL3, PARD3, BICC1, ELOA2, ZBTB6, SV2A, CLEC3B, MAPK4, CSTA, NELL2, COL14A1, SOX6, PDZRN4, TMEM41A, ASIC2, SLC28A2, COL4A5, GAS2L1, DIP2B, CHUK, CPA5, CNKSR1, ZNF761, SURF4, ILDR1, ADRB2, ARFIP1, MAGEB16, KIF25, AMZ2, ASTN2, SLC2A12, PURB, ENPP2, SIGLEC16, ARHGEF39, CLN8, TMEM209, RPRD2, TRPS1, JAKMIP3, CARMIL1, MNT, PREX2, NPHP4, OR2AG2, TRIB1, ZMYM4, NOTCH3, FGFR4, PKDREJ, TNFRSF17, ATOH8, PTOV1, TTLL3, KCTD8, SF1, OR7D4, ATM, USP34, NRDE2, TSPYL2, UBE3B, TACSTD2, ERI1, ARMC1, MAGI2, TSPAN12, ATIC, VTI1B, IL32, SHROOM2, KLK5, AMPD3, GPSM1, EPB41L1, CHI3L2, KLF17, HOXA11, ZNRF1, AATF, OR52K2, ZPBP, RARB, IKBKE, PCDHB7, ZNF250, TNNI3K, ANKRD36, TENM2, P2RY2, LRTM3, PRSS22, WAC, CLTA, ASXL1, ALOX5AP, DUSP22, SLC6A2, RNF19A, KIF26B, EMILIN2, UNC79, CDC20B, CPM, BTNL3, ZFP14, IRS1, STK31, GPR146, SETBP1, SSTR1, RCHY1, IL17RD, AKR1C1, IRAK1, PFN2, COL12A1, SLC22A10, GAK, NECTIN2, POSTN, TMEM132B, JADE2, SPATA19, IGFN1, TBX2, TMEM190, SPEF2, ZNF25, TSPAN13, KCNA6, ASCC1, SESTD1, RAB33B, LOXHD1, IKZF2, FBXO17, PLAG1, MS4A4A, P2RX6, HSPA12A, TNRC18, GABRA2, OR52M1, KCMF1, OR6F1, SCN5A, TIPARP, SPDYC, PLEKHG1, ULK2, MAP3K1, SCNN1A, RBM28, PRDM16, KIF20B, SCN7A, DET1, COX19, SH2B1, GRK2, CD109, AKT3, ABHD2, EBF2, TNXB, PHLDB2, KDSR, HSD17B1, APLNR, SIPA1L1, KNDC1, DNAJC3, OTUD4, SUMF1, YES1, ZNF532, FERMT1, RAD18, GLIS1, WDFY3, SOCS7, PCSK6, OTUD7B, TMED10, RUNX1T1, METTL1, SPMIP7, MRPS18B, PAPPA2, SLC25A37, KCNV1, TXNDC2, SLC25A31, TOMM70, SH3PXD2B, CCL18, PTX3, CNIH3, LOXL1, WRN, ZNF264, DDX19A, PUS3, NCALD, NUP160, TRIM16, EYS, PPIL2, CD1E, PYROXD2, PEX26, CLPP, SRFBP1, UTP18, ZNF609, RAP2B, SERPINA5, APOL4, RHBDL3, ABTB2, IKBKB, COL26A1, GRIN2D, ARHGEF4, SLC2A13, CREBBP, AP3S2, CPNE8, EPB41L5, ZNF71, PAX2, TNFRSF14, EXOC7, LRRC58, NIBAN3, IL21R, PSG4, NPBWR1, LZTFL1, GUCD1, METAP1D, MSH4, AGBL1, TMEM119, PIK3CA, JPH1, UBA7, ELAPOR2, CARMIL3, SAMD4A, PIR, SREBF1, NUBPL, MYOD1, AHRR, TANGO6, TMEM150A, ARL4D, SPAG9, FRMD7, SLC39A6, DOCK5, CCDC59, AWAT1, NUP210, PRRG2, PFN4, GAS1, IFFO1, AEBP2, TMEM222, NEUROD4, LLGL2, WSCD1, IRX2, ABCA3, SKA2, MAP3K7CL, NIBAN1, PAPPA, SYNE2, BBS5, FAM171B, MCC, PSAPL1, PLGLB2, PAX3, KIF22, CD1A, AARSD1, FAM120A, NOM1, FCRL2, NYAP2, ANXA2, VWC2L, PLEKHF2, PHF8, AHR, ATRX, KCTD10, EP300, SCARA5, ITPKC, MAB21L2, TPPP, TMPRSS7, SLC10A7, PPP1R26, LRP1B, EIF3F, PPM1A, DMC1, ASB5, RP1, CLK3, RNFT1, BBX, PTPRN2, CSDE1, SP8, PRAMEF11, NYNRIN, GALNT14, EFCAB3, CLN5, CYFIP2, NOX4, GEMIN5, CACYBP, RASSF8, CCNY, NCDN, FADS1, REPS2, BICRA, KRT82, SLITRK6, DCC, BRD10, ATP8A1, CADM2, DICER1, APOBR, PAIP1, C10orf71, TLR1, HIRA, MUC4, BHLHE41, PRP4K, NLRC3, TMEM151A, DCP2, FAM90A1, CLDN20, ZNF654, MID1, C2CD2L, KLHL8, CD163, KRT5, SYNRG, NDUFAF6, PDHX, EXOC3L1, RGL1, TRIM35, P2RY12, TSC1, NAPSA, SP140, MN1, ARPP19, PPIP5K2, KCNIP4, EIF3L, KATNIP, CDK5RAP3, WDR33, DPP10, ALPK3, CNTNAP2, LAMC2, PELI2, PHB2, PJA2, GK5, SYNE1, REST, CEP164, SLC7A11, GPRASP1, IDO1, MRE11, PLD5, SPAG16, NAP1L5, SLC25A47, ABCG1, GJA5, NDUFA6, TTLL10, WDR81, CCR7, LRRC75A, CTNNA2, SLC5A12, LDLR, ARID2, PCDH15, JMY, CHRNB4, TRIB2, ZNF420, EDARADD, HS1BP3, SCRT2, CST4, TLK2, FOXJ2, KAT6B, DYNC2H1, BLK, ASPH, MGAT4A, ETS2, TRIOBP, BYSL, PCDHA11, SLAMF1, SYMPK, B4GALT2, MS4A12, LBR, TEP1, DKK1, MYO15A, DSCAM, RANBP3, KCNJ3, DNAH8, KIDINS220, JAK3, IVNS1ABP, ARR3, PARP15, TPGS1, CEP162, SLC17A8, SEMA6D, GLP1R, VIM, CEMIP, UNC13C, IRF4, CFAP61, C8orf33, CORO1C, ATXN1, SOX5, MGAM, ACAP2, IHO1, EVC, NKX2-2, PDGFB, CACNA1I, XK, AKAP13, FAT4, EVPL, SPINK9, SHC4, FBLIM1, ADGRL1, PTK7, ATXN2, KMT2C, CDKL4, RCC1, LPGAT1, SUSD6, MICAL3, SP140L, CCL22, MADCAM1, ALAS2, CNTN3, DCK, STRN, DDX47, CCDC14, CPPED1, CLU, GALNT4, MYH11, VARS1, HES7, HRAS, ACAA1, ADRM1, BPIFB2, CAPN15, INO80B, CBX6, TRPM8, KCNE4, IL17REL, MEX3A, MTERF3, KIAA1328, LONRF2, ABCA8, DIRAS1, RENBP, TARP, SYT1, OGDHL, HAPLN1, DIABLO, ITGB1BP1, FGF5, ABAT, LASP1, RPP14, BEND4, AGRN, KCNC2, OR4X2, CPEB2, MATN3, TPK1, PROX2, GLYCTK, SAMD12, GLDN, VPS13B, MED13L, RSRC2, TCP11L1, ABCG2, RNF19B, MORC2, CMIP, SYT13, HTR1B, ADA2, NTS, ZNF233, HOXB9, DSCAML1, GIGYF1, MIOS, GAS6, CMPK1, WSB2, CMBL, ZNF385B, NOS1, KCNA1, MBOAT2, SRGAP3, PHAF1, RGS3, PLCXD3, RPAP3, IKZF5, AURKA, PNCK, GABRR2, GDAP1L1, EMX1, ALPK1, MDM2, GRIN3A, LY6D, DYNC1H1, CDK19, DSC1, SPAG6, CLEC4D, SLC7A4, C8A, PSG5, MYO5A, EXTL3, MRC2, DMD, ARHGDIA, AKAP8, IGF2, UXS1, NRXN1, TENM4, ZNF184, DOT1L, FAM135B, RAB3B, CD5, AHCTF1, SLC5A1, PITPNM1, DOP1B, UFD1, ACAD10, MAP9, FCGR2A, LHX5, PNPLA3, LYST, SH3BP2, ZNF451, PTCD3, EMILIN3, CCNYL1, PPIL6, MYLK3, CCDC3, CCL11, NEUROD2, DLC1, WDR43, RALGPS2, KCNC4, PCSK4, CRISP3, INO80D, FGD3, BMPR2, CDC6, GPR171, ZPBP2, CCNE2, SPIN3, CATSPERB, THEM6, IGFBP6, MBP, TNFRSF25, ESCO2, ARRDC1, MAOB, TNKS, MYCBP2, ZNF304, ACCSL, PAQR5, KIAA0319L, CNGB1, FBXO42, IRAG1, CYP2W1, ADCY2, LMOD3, ACP7, VAPB, SLC24A2, ZNF99, MS4A1, FBXO38, IFNAR1, FAM117B, NHS, ATXN7L2, SLC4A10, PAX6, ANAPC5, STRA6, SATB2, TMEM39B, ASIC4, LMBR1, ZIC1, RAB33A, NUP210L, DUSP1, PIDD1, SORL1, PFAS, EFR3B, DUSP19, FOXA2, ATF4, HAO1, PYHIN1, OR51L1, ARHGAP23, SNF8, NUDT22, UQCC3, DAG1, PTPRJ, SDAD1, TNF, ZNF280C, OTOP1, FOXA1, USP18, MAP3K10, SPECC1, TBPL1, LILRA1, DAAM1, HPS5, GPR88, SPP2, ZNF541, PCDH11X, WDHD1, PRKCH, EXD1, ZNF529, OR5AU1, UNC5C, ANKRD17, NBPF14, MAT2A, TRPM5, TMSB10, TSG101, LNX2, NLRP5, C1orf21, ZNF626, RASSF9, SERPINB6, TFAP2B, PLIN4, NR1I2, ZNF398, SP100, AMBRA1, PCDHGA11, ATG13, ZBTB12, SIGLEC12, KBTBD11, CD209, SHC3, SLC22A4, KERA, PSMG3, HRNR, ZNF653, LIX1, MRPL16, UBN1, NSMAF, NETO2, TRAK1, SMPD4, SLC5A6, SHROOM3, DMXL2, PTPN22, FOXR1, TOR1AIP2, KRTAP10-11, CFTR, IGF1, CTXN1, GMPS, LYPD3, MBTD1, TJP1, CPS1, COL16A1, FAM177A1, CDR2, MED13, ARID3A, FIGNL1, IPO9, ZNF562, LUZP1, ABCA12, SCN2B, CT47B1, WIPF3, INKA2, KRT23, BCL2L12, MMAA, PHACTR2, BTF3, PAPSS2, GOLGA2, FGF14, WDR89, DPYSL5, LMTK3, CNTD1, SLC39A3, MITF, OR6N2, TYMS, FAM221B, MYL6B, PCDHB4, JAG1, MOV10, PEA15, CACNA2D2, P2RX1, ATP10D, MIS18A, ANKRD33, HERC1, GARIN4, SHROOM4, KRT4, ESCO1, SZT2, CEP250, ZNF41, ZC3H7A, IL17D, PVRIG, GDF5, ZNF589, CHSY1, CELSR1, FBXL17, MYO16, LPIN2, CYLC2, COG6, SLC4A4, AKR1C4, PDE6B, DOCK4, ZSCAN1, SLC24A1, DNAH17, RGS4, FERMT3, SLC18A1, SLC39A2, VOPP1, AZIN1, VRK3, PRKCB, EGF, TTBK2, FSHR, ZNF425, ZNF331, KLLN, GRIK2, OBP2A, GOLGA7B, PNKP, WNT8A, FOXD4L5, ITFG1, GALNT13, DPYSL2, ST8SIA1, TGFBR1, TRAPPC12, LHX8, MINAR1, NIP7, MYL2, ASAH1, MGA, FAM3C, ANKEF1, CSRP1, GRAMD2B, MAN2C1, TP53, BIK, ASH1L, ZNRF4, DSP, ORC3, HIPK1, PDLIM5, ERP27, ODF1, MECOM, ITPRID1, MTTP, SLC35C1, KLRC1, RIMS1, PYM1, CD36, NFATC1, EARS2, DNAH5, ERICH4, SLC35A4, CHD7, DDX43, POF1B, H6PD, UBE3C, RAB3IP, GSDMD, SLC26A4, TCHH, ADAM9, OCLN, IPO11, GRK1, ADCY8, PER1, MCOLN2, PCDHGA4, HELQ, DDA1, ZNF641, MEIG1, DNAH6, MED12L, CEACAM5, ATXN1L, CACNA1B, OR6C1, ARMC2, KLHDC2, ZCCHC4, STK35, HTRA4, USP31, PPP1R12A, NOXA1, ADAMTSL3, MTREX, TUG1, LILRB1, KPNA3, HSF5, IKZF4, CAPN12, UBE2M, MYOF, STEAP3, C11orf21, MFGE8, SMARCA2, HIPK4, ZDHHC14, NUP98, REG4, CCDC152, C1orf35, NOSTRIN, FAIM, TMEM131, MRPS16, NSMCE2, SCN11A, PCDHB10, CTNNA3, NBEA, SORBS1, HCCS, ESRP1, ING5, UVRAG, PAK2, CPSF6, MUC16, DCHS2, GABBR1, PCDH17, KRT9, ADAMTS18, ALK, KYAT1, PLEKHA1, NRP2, GIPC3, ADH7, SLC4A9, BCL6B, OR8B3, CACHD1, ABHD17A, MARK1, JCAD, DNMT3A, CCL20, USP48, CD84, PRKX, AMY2B, COQ2, GARNL3, UGT2B15, ADAM28, ASPN, SAMD3, ATRIP, BPIFB1, ZMYM2, CORO2B, TNPO3, CRYZ, RNF141, FSCB, SAMD9L, PIGV, EFNA3, DAAM2, DBT, BASP1, HMBOX1, SULT6B1, TRIP12, RGS11, PSMB10, BTBD7, MACF1, SLX4, SLC6A12, PCDHA12, GLUD2, GFOD2, ATP6V0D1, SEC16A, GRIN2A, MED11, EHHADH, RAB40A, OR4C15, LAMA5, CASP5, ADORA1, HCAR3, USP35, TMEM74, FANCM, USP43, ZNF256, SYNJ2BP, SHB, ZNF23, ASIC1, PPP1R3A, DEFB121, LRAT, PIGN, RECQL4, ABLIM3, CYSLTR1, MUC6, BAG1, TNFRSF10B, FRRS1, TBC1D9, CCNJ, COBL, CMTM6, OR6S1, DNAH11, PAM, IL17RC, OBSCN, CYP2A6, FREM1, ACVR1C, SETD4, GDAP2, PCDHB12, SRRM2, PPP1R17, TGFB1I1, ZFHX2, TTN, FBXW7, JMJD8, CAPN7, PPAN, SLC35E4, ATAD2B, C6orf120, NIT2, MLKL, CNOT7, DGKZ, ARFGEF1, NEU4, SAR1A, ZFR2, PARP1, TNK1, DHX58, TAB1, DAB2, VCAN, CPXM2, KRT84, SERPINE3, SLC35H1, RGSL1, GCH1, ZMIZ2, HNF4A, MDGA2, PTCHD4, NEURL1, GALNT17, MIER1, PLXDC1, PIWIL4, KMT2A, KRT12, S1PR5, CRY2, AGFG2, APPBP2, FRG1, GSC, C5orf24, PRKDC, CD320, GTF2H5, POLG, AK4, GTPBP3, ANKLE1, RSPO1, TMBIM6, SCARB1, NF1, CALCOCO2, GABRA4, ABCA10, PKLR, KCNQ2, POLRMT, COL6A2, RFPL2, STAB2, MME, MMD2, AQP5, LAMA1, RSU1, CYP17A1, PODNL1, DCHS1, GFPT1, DHRS4, ZNF786, TTPAL, KAT2B, MYO1H, FNIP1, COL20A1, FGA, RMI1, IRF2BP2, IFT172, SERTAD2, PLCH2, GJA8, RNF121, TBC1D20, MMUT, OSBPL3, HECW2, CTNND2, OSBPL11, ITGAE, CCDC87, HS6ST3, AHNAK, SMYD3, KLHL5, ZNF117, SNCA, PMEPA1, SLC7A14, MROH1, DDB1, ACSM2A, NAP1L1, TLR4, PPP2R5A, KLHL13, MASP1, CCK, MGRN1, CPT1C, CTTNBP2, DYSF, ABCA6, CYB561A3, BDKRB1, PCDHA9, ACAT2, EGR3, SYNJ1, ADAMTS5, HIF3A, MYO9B, HIBCH, SLC16A2, TSHZ2, IL16, DCAF16, GREM2, MYH10, SPDYE4, TBL1XR1, RHOBTB2, TBC1D4, HOOK3, ANKHD1, PCSK5, RUNDC3B, SPATA31D1, SMOC1, KDM2A, RSPO3, CD69, CYP2A13, POTEE, ANKRD30A, ABL1, MBD6, TPRG1, G6PC2, CPNE6, HCLS1, ANXA1, SLC30A6, AMZ1, RYR1, TBCK, ASAP1, EVI5L, DTX1, ZFP30, NR3C2, EIF2B3, SCFD2, ALDH3A2, CHURC1, PTGER3, AP2A1, MATK, INSM1, BRWD1, PABPC1L, SDR9C7, CENPE, EVC2, RAB1B, HPGDS, ABCC5, SLC36A4, SLC19A3, GANC, ALKAL2, SLC24A3, PTP4A3, RBM47, ZNF430, MTX3, TBC1D5, ABCB11, STRADA, VWA5B2, ARMC6, QRICH2, SP5, ALDH1L1, KCNH6, OXR1, APOL6, NR3C1, VPS37D, FLNA, RAPGEF4, OPLAH, SLC25A13, AKR1B10, KREMEN2, MAP3K5, SLC35E1, IL10RB, CDC73, OR4C6, PABPC4, NRAS, PRELP, ABHD15, F2, TPD52L1, PLEC, TLR9, OSMR, SFT2D3, TBX18, VIPR1, TCF24, KLK10, RILP, ADAM7, USP25, TPD52, ETHE1, KIF21A, SERHL2, PALM2AKAP2, STIP1, PIEZO1, OR1L6, YIF1A, PNPLA4, RBBP6, KSR2, KRT80, NHLRC1, EDDM3A, CYB561, FBXW2, NDUFA10, CLDN19, BRME1, GLS2, PTPRT, ZAR1, ZNF91, TICRR, GTPBP1, ZNF224, STARD4, OAT, DZIP1L, TPTE, PCNT, COL11A1, CRIP2, PXDC1, IFT122, NUP133, SCN10A, LRRC8A, CCDC69, NPL, ELAPOR1, ERMN, PPP1R7, SERPINB11, SPATA18, ARHGAP26, RPA1, MGME1, NMNAT1, UNCX, DBX2, RESF1, ZFR, MMD, KCNH2, DYNC1LI2, PTPRQ, PAG1, ATP8B4, NPM2, SEC24A, ERG, NCOA2, HOXC11, SYNDIG1, KIAA0513, KRTAP10-9, ASXL2, NUMA1, CAMKK1, FXYD3, KIRREL1, ANKRD11, GABRA5, SPPL2B, SACK1H, PCYT2, MMP24, HERC2, CUTA, ZFP57, RHPN2, UGDH, ODAD1, IGF1R, POTEM, LRP6, SPATA20, ZYG11B, TET2, PLPP1, MEX3C, MRPL54, ACACB, RASSF6, MAP3K20, BRAP, RAB41, SLC1A3, SLC6A11, SLC25A21, NALCN, NANOS1, GRIA1, CLEC2B, MROH7, PSME4, SPNS2, CPLANE1, TAF1L, CDC27, ATXN10, CA5B, RAP1GDS1, TPCN2, PRNP, OBSL1, DMTN, OR2M2, TSPY2, NCAN, ASCC3, GSK3B, ACAP1, SNX12, GBP4, PCDHGA1, PDCD1LG2, ARIH2, DNAJC21, NCOR2, RNGTT, ARL5A, PRSS55, FOXP3, CBX3, TNFAIP8, GNB4, TRAF7, TRIM26, PCDHB3, SPG11, VHLL, CNMD, LRP2, JAG2, HPDL, IL20RA, BCOR, CCDC24, NUAK1, USH1G, PHF13, ARL2, ARHGEF11, FBXW5, GLG1, UBTF, SLC6A19, ERBB2, SNED1, RHOC, SPTBN1, RGPD3, PRSS23, TSHZ3, CSF2, LACC1, ZNF10, DGKH, PCDHA1, APOLD1, LZTS1, MBD3L1, PLAGL2, WDR24, ZNF528, PCDHB8, CDADC1, ISLR2, DNAAF5, ITGB1, PUDP, SLC6A16, GRB10, HGF, TYR, AGBL5, ANKRD46, PRKCI, SIRPG, PIEZO2, ZNF514, DENND10, INTS6L, ZNF107, NECAB1, ODAD2, NAA15, MRPL19, UBQLN1, LDHA, ALG10, LYRM2, CXCR1, ZNF460, ADAM8, DEK, DCAF8L1, DNAAF9, DMBT1, GRHL2, RCN1, GP2, CD163L1, SPSB1, MAP2K1, USF3, GPRASP2, SUDS3, KRABD3, E2F1, RBP5, CPAMD8, RIMS2, MYT1L, RETREG3, GABRB2, CAMSAP3, ADGRV1, OR5T3, ST3GAL6, SEC16B, ECT2L, ANKRD7, ZNF563, SEMA6A, CCN4, TAF4, ADAMTSL4, GNA13, TJP2, QRSL1, FAM20C, ITGA2B, SHISA7, NFIC, SLIT3, SFMBT1, EPHA8, ADH6, A2ML1, SGSM1, CNTN6, SMC5, FFAR4, EPHB6, CHPF2, ANGPT1, RNF144A, PDCD4, TDRD9, PITPNC1, FGFR1, ARL6IP4, SMG1, RUNX3, VPS13D, APOL2, SLC4A1, CCDC15, SLC35F1, ZRANB1, PSKH2, TBC1D10B, ZNF320, IFT57, RELA, THY1, GRM1, PRKN, STARD9, CTBS, FAM20A, SELENON, CACNA1H, ABCG8, RPA2

Column: NIHMS893713-supplement-Table_S3.xlsx-OS-Table_S3_Mutations_identified_in_the_patient_tumor_or_O-PDX_tumor_for_osteosarcoma
Caption: O-PDX but not the patient tumor and vice versa (Extended Data Fig. 2 and **Supplementary Table 3**)
Genes (1813): UHRF1, CRYBA4, SASH1, NR1D1, SH3RF3, XXYLT1, EHD2, IGFN1, DCAF12, KLHL12, HLA-G, LCLAT1, ZSCAN23, CYFIP2, TMPRSS13, STON1, IL27RA, MYO19, TGFB3, PTGS2, CAMSAP1, ALS2CL, DTNBP1, RGS6, KLF9, AGMO, MSX1, PRIM2, KIF1A, ATP8A1, SH3BGRL, MTMR3, IGSF9, NCAPD2, FAT4, SLC11A2, PDHX, LRIT2, PLXNA2, ABHD10, SEC63, EFCAB6, RNMT, GSG1L, FAM76B, AMOT, LAMA3, SMUG1, BCLAF1, MAPKAPK2, XIRP2, SKA3, SLC35E1, ZNF804A, ZNF551, TCF20, PARD6G, BACH2, RREB1, HOOK1, C6, TAS1R3, SLC8A1, FGD5, MYO18A, RGS19, SH3BP4, NBEAL1, SHROOM3, PRCC, CHFR, PLEKHM3, LPCAT1, JDP2, ATL3, EFNB3, GPA33, NUTM1, GSTA2, NEK11, GIPC1, RAB8A, TBX22, ZDHHC8, CEBPG, IL13RA1, ZNF471, OR4F15, TDRP, H2AC20, EPHX3, INHA, GPX6, GADL1, ZNF707, SPACA7, PTGS1, PTP4A1, TRIO, MYOZ1, DENND2B, ZNF578, PLEK, DUSP3, DMXL1, ATP2A2, GLIS3, USH1C, DOT1L, LNP1, RPL10A, ASPNAT, EVI2B, SPP2, CDIPT, CBLN2, ZDHHC21, PPP4R4, ZNF814, PIK3C2A, SHISAL2A, MYH4, BAGE4, ADGRL2, MIP, TNPO1, ADCY10, LRP2, CCDC178, NFIA, PRR3, PARM1, ATOH8, MGRN1, NHLH2, HNRNPLL, TACSTD2, TNS3, RBM11, SULF2, RBM24, RNF112, CHRNB2, COL4A6, MFAP3L, ZDHHC15, STAG2, FLG, PLEKHH2, LYRM4, TCEAL5, OTUD1, CALN1, HTR3A, LRATD2, NEO1, BANK1, STAC3, FRG2B, UGT8, RPGR, CPD, SPRTN, ELAVL4, ELOA2, DGAT2L6, ZNF445, ANXA1, NCKAP1, ZNF850, RAB42, NUDT11, NEFL, OR56A4, ENO2, PSMC2, LIMCH1, PHF2, ITIH2, ANO4, ARPC2, TPPP, SESTD1, GNPTAB, ZDHHC3, CALHM4, VNN2, ABCA5, TTC21A, SYTL5, RBMX2, CSMD3, TPO, SPARC, RNF213, MAML3, TMEM9B, NOTCH4, ENGASE, LRCH1, CHIT1, ZSWIM8, CDH24, PKN1, PPP1R12C, STX17, SLC5A10, CPLX3, SPAG17, SENP5, PRKDC, RET, AJUBA, HTATIP2, PCDHGA2, E2F7, MST1, SIAE, AGFG1, UBE2D3, GHRHR, PHF14, ADCYAP1, OR10H4, NDST4, OR4D11, MAP3K3, BCL11B, BEST3, GPR173, HRG, NKX3-2, DUOX2, RYR3, CDH10, GREM2, FAM120A, CDH19, ZNF365, CD22, ZNF439, RCBTB2, DPP6, TMEFF2, SALL3, SLC6A4, F13B, ABCE1, NAPA, TIE1, RAB9B, CCND2, PCDHB12, CLEC12A, SEMA6A, HRCT1, MYH9, ZYG11A, GLIPR1L1, DAB2IP, PRKACB, OR1L6, PKD1, NEURL1B, MEAK7, ZNFX1, TRPM3, STAMBP, NEGR1, NBPF14, DSEL, TPRX1, KDM5B, STEAP1, GMEB2, TMEM268, MYH1, SCN10A, TRPM7, SLC25A41, FPR2, LRRCC1, DYM, ITPR3, IKZF1, ZNF717, TM4SF5, GON4L, PTEN, ZNF177, RPA1, UBR4, FAT3, ITGA2, ZFHX2, ZNF521, TLR2, TCF4, PCDHA10, SLC17A3, ADIPOQ, ARL6IP6, VPS13D, STAU1, NDNF, ROS1, FNDC1, ARAP2, SIRPB1, KCTD4, ALKBH4, CTAGE4, IL12RB1, ZNF273, TMC3, SLC13A1, HRC, DENND2C, LZTS2, SLC26A5, DERL2, CADM2, ZFP2, AOPEP, GCNT4, RORB, WNT7B, PRMT9, FGF12, ZNF236, CTH, DDI1, CLK1, DNAJB14, NUP214, AHNAK, ADA2, THSD7B, CHST11, GLDC, ROCK1, SLAMF1, CYP2B6, RBFOX1, CDKN1A, ZNF831, MAML2, RPIA, RTL6, SPIDR, ZBTB4, CEP295, ZNF667, FCF1, ROCK2, ZNF883, CLIP1, SASS6, CHRNA3, TRIM33, GRIN3A, FRMD4B, GTSE1, SPC24, KRTAP10-6, CCDC85C, ZNF335, CREBBP, MTHFS, PACRGL, ABCA7, PLCL1, SRRM4, NR5A2, PRAMEF12, TCHH, ALOX12B, CFAP52, COX7B2, PCDH19, GDF9, SNX9, ZNF135, NR2F2, CNNM2, CMTR2, CD84, RNASE12, GALP, CYP4B1, EPM2A, MAFB, MAN2B2, HSPA13, ANKRD12, GAB2, LSS, ABCD2, IGFBPL1, APOBEC3F, CYTH3, SLC7A8, PGM1, CHRD, SF3B3, MCEMP1, CPN1, AK9, FBXO2, FOXM1, CAPNS1, RGS12, SAA2, HOXD12, F11, OR2B6, CD163, APOL6, CELF4, ADGRB2, PDE10A, SLC6A9, SNX29, SLC17A7, BSCL2, MED13, LAMP2, SRD5A3, FOXO3, APC2, COL10A1, USPL1, NEK9, WDR91, PTPRD, VIPR2, NIN, NR1H3, FRMD1, MRPS18A, RAB22A, GIMAP4, EIF4G1, DOCK3, PDP2, ESPN, ABTB3, BCAT1, PZP, RRP1, YTHDF2, NSUN5, MCOLN2, ITGA8, PTGDR2, PCDH7, HPCAL4, ABCC2, STXBP5, SUOX, PRTG, ADCY2, TRIM27, HACL2, C2CD3, RETREG1, SLC35G6, PCDH8, GDF6, RYR2, MYH10, TLR4, MINDY1, SLC24A3, LILRA1, AEN, CLN8, PSG9, ANKLE2, ZNF251, PFN4, PLEKHG5, CASKIN2, GPHN, MYH15, FMN2, KCNH5, CDC25B, AIPL1, ZP2, NMNAT2, ALDH3A1, PHIP, CADPS2, MYO1H, CHODL, BICRAL, IL1A, PAK4, KCTD15, NKX6-2, DCX, CD300LG, RCOR1, MAN1A1, ADGRG4, TENM1, PCDHB13, MEST, EBI3, POMT1, SEMA4F, KSR2, ASB1, PIK3AP1, TRIM37, GPR158, PABPC1, NFE2L3, REG3G, CUX2, BCOR, PRSS36, MROH1, RUNX1T1, SUCNR1, ZBTB18, KRTAP5-8, SETD7, TMC1, GIGYF1, ITPRID2, ITSN1, PHYKPL, DNAH11, NWD1, KATNAL1, PEAK1, OR4C46, EXOC4, YES1, DOK6, KRT19, ZNF654, CYP4A11, FRG1, CPS1, USF3, ALOXE3, ACBD5, MTERF4, SEC24B, SAMD1, SRCIN1, HACD3, COBL, ANKRD18A, KIF19, DYNC2H1, EEF2, C2orf42, PSD4, FBXW7, ZNF573, WDR41, ABCA3, PTH1R, CAP1, PRICKLE1, SOBP, NYAP2, CCKAR, UNC80, PEX3, ASTN2, CACNA1C, MEMO1, HSPH1, NOX3, CCT5, PPP1R11, RABL2A, PUF60, ZNF529, CIMIP2B, RMC1, SNX30, ARHGEF10, DTHD1, DCUN1D4, SEL1L2, PPM1N, LVRN, TJP2, MAZ, AMD1, AVPR1A, NEXMIF, CCDC30, SNCB, FGFRL1, CLMN, IL2RB, NEUROD4, DNPEP, GCM2, TBX3, RPS3A, LAMA1, WASF2, GZMK, KANK4, CNTNAP3, CES1, KIF6, ULK2, OOSP2, ALDH1A3, FZD9, NPFFR2, SYNPO2, RABGGTA, SYT1, PIGR, DNTTIP1, GALNT4, ZC3H14, IL5RA, ATP8B3, LATS2, MAP1B, TUB, TAGAP, CTNND2, VPS11, MPZL2, IFT56, WDR26, SCN2B, TPTE2, KANSL1, TLCD2, GSS, CYP1A2, ZNF716, RFC4, SETX, CBX5, PNMA2, SAMD9L, ZNF577, CTLA4, EXOC3, TXNRD1, PLLP, RBBP8NL, CRLF3, USP38, SNRNP70, MYO3A, CDCA2, FNDC4, STXBP3, PRMT6, ANKMY1, CKAP2L, STK17B, ZNF638, CYP4X1, MYO5B, ATP12A, KCP, MPHOSPH6, FIGNL1, SSC4D, OR4L1, GMCL2, CDC42BPG, ADORA2B, MAPK8IP3, MAP3K9, STRBP, SARM1, ALOX15B, LARP4, DHX37, SLC37A1, KLC2, C19orf12, CDH20, PRR15, SYT15, SYNPR, NLRP4, FBXL17, ZNF7, PTPRF, ST6GALNAC3, TNFSF12-TNFSF13, TTC28, OR4C13, SEC24A, CCDC125, ARL13A, THAP12, OLFM1, SMPD3, UBE2G1, ELMOD1, FAM110C, EFNB2, EGLN1, ZNF536, SYNJ1, MROH2B, FITM1, MAGEE1, EPPK1, BCORL1, SCARF1, PRP4K, CTDNEP1, SCN3A, TSR2, STXBP5L, SLTM, ZNF678, ZFP3, GBP6, GFRA4, MED12, CSMD1, HYAL3, ACRBP, CYB5R5, PPP4R3A, ADM2, TSEN15, SPPL2A, TMEM121B, TUSC3, SPTAN1, CDC14A, PCED1A, STK31, PKHD1L1, IL7, OR1M1, CD36, AGFG2, SLC38A7, GJA1, DLL1, MYOCD, SAMD9, ZNF155, GUCD1, HOXC8, NECAB1, NADK2, TREML2, HSPBP1, FUCA2, WDR89, HDAC10, TGM7, CLSPN, ANGEL2, MDN1, CPED1, OPRK1, ZNF280D, HDX, ABI1, TYRO3, RMND5A, RNF111, ZNF620, AMN1, N4BP2L2, OR8K1, SETD1A, ZFYVE26, PEX1, SHLD1, LTN1, GOPC, TPST1, ZNF383, RIMS2, ZEB2, USP34, FAM135B, ARPC1B, GALNT14, ADAMTS5, USP46, ZFP41, XYLB, ADAMDEC1, ZDBF2, SLC8B1, FOXRED1, RPAP3, B3GNT3, MYADML2, METTL2B, PRUNE2, OR2G3, TNRC6C, DCC, CA5B, FZD10, BPTF, CDHR2, TDRD5, SYT3, MMP15, SHROOM4, SPATA31D1, ARL9, OR52N2, CNTLN, RPS6KA2, METTL2A, ELAPOR2, SH2B3, ATP2C1, ANAPC5, RUFY3, NDST1, WDR13, CD2AP, CYP4V2, TTBK1, HMGCLL1, LRRC31, MARK4, ZFAND4, UBA6, SCNN1G, ENO1, ENPEP, SLC8A3, GBP4, GRM5, RUNX1, THBD, ST18, PLEKHA6, COL4A1, OR5AS1, PIWIL2, ZNF813, DHX29, LIPE, UBQLN1, ZNF430, ATP8A2, CRHR2, CTSK, ZNF385B, SH3BP2, PLEKHG7, FSD1L, ZNF382, SSR3, POU2F1, DDX47, BLOC1S6, NLRC4, RAD51AP2, RGS1, RTN4, KLK3, DYRK2, CDC27, ARHGAP33, IGF2R, PPP1R1B, H4C4, VGLL3, CLDN2, MCC, PHRF1, PLIN3, PMP22, CPA6, BDH1, INF2, KCNIP4, CLRN1, RNF125, STOX1, PCDH11X, ADAM23, SPART, PLA2G3, USP24, TTLL10, SDK2, PTPN3, PLAG1, ZBTB41, HIPK4, AHCY, TRAF2, ERCC2, MUC22, ATP2A3, TMEM209, COPB1, SEPSECS, KCNH6, GEMIN4, H3C6, IGF1, NIPA1, KIR2DS4, S100B, DOCK4, ADRB1, GIMAP8, SMG1, PSMC3, TFDP2, ALPP, IFRD2, CTNNA2, KPNA5, PIGL, PLCH2, GK2, PIK3C2B, BMS1, MYCL, LYPLA1, GPR85, LIMS2, SLC7A11, TIGIT, LHX5, ABO, TFAP2B, HECTD4, NKAPL, MAX, POLM, ADAM8, GNL3L, SLCO4A1, TMEM120B, RNF103-CHMP3, MYH7, SLC29A1, CAPN10, GJB5, REXO2, SEC23B, OR2H1, TRIM63, STON1-GTF2A1L, GOLGB1, SYT16, CCDC91, BPIFB4, TULP2, LRP1B, IL1RAPL1, DCAF11, WNT5B, SEC14L1, PARP9, NPTX1, ZNF496, PHKB, TMEM52B, BMAL2, MUC16, USP31, ZNF846, CABIN1, HAP1, RALBP1, MYORG, MAPK14, RPS6KA6, SHISA6, CARS1, IFI30, STXBP4, PRKCG, NTM, FOXC1, CALY, NUAK2, PIM1, MLLT3, KCNK12, TRIM56, B3GNT5, ZNRF3, FBXL20, PDS5A, GADD45B, PGR, SCAI, WASHC4, KRT16, ADCY6, MGMT, VWA5B1, PELP1, MSL3, MAGEA8, GGPS1, SPAG1, PDE3B, MAP7, USH2A, SLC4A10, RC3H2, RAD54B, FAM117B, NLGN4Y, ATP2B1, IRS2, CACTIN, SREK1IP1, DCST2, FUT3, ADGRE1, GPR75, MAP3K19, DSG1, DHX40, CYRIA, MECP2, MYH14, ZNF197, GKAP1, SLC1A7, TOMM40L, SORCS2, SLC22A1, GALNT9, TRIP11, LONRF2, SORL1, RNF222, TK1, SDK1, ISL1, CENPV, PIDD1, OMP, COL5A2, SCN7A, LRFN2, SMPDL3A, TYW5, PLCXD3, MINK1, NCAN, PSAPL1, BAG4, TTC9, FGFR1OP2, IRAK3, GPRC5B, PPP1R8, OGG1, CD8B, MYO7B, GAN, TESPA1, RANBP2, PSEN2, PHAX, VSTM1, DMD, SFTPD, HS6ST3, TRHDE, ELAVL2, ZNF468, DNAJB8, TBX21, OPRM1, NDRG3, DNAH5, VPS13A, NVL, GNA14, NDOR1, ZGRF1, ANO6, TIGAR, GMNC, PIAS2, FBN2, PPP5C, OVGP1, GTPBP10, FIBIN, ANXA5, TAF6L, RYR1, KRT33A, DCDC2, DOCK10, ADIPOR1, LIN28B, GREB1L, FAM78B, EPOR, C14orf39, PKMYT1, SLC4A11, GPR50, WDR90, ANO7, RGS3, CDC5L, ATF7IP, PALM2AKAP2, NPAP1, CNIH3, MAP4K5, CRIM1, OLIG3, ARID5B, ADAMTS1, UBE2N, NPSR1, PCLO, SLCO1A2, ETV1, NLRP10, TOX, ALPG, ZNF217, NKTR, LHFPL5, SHC2, CEP85, EVL, WDR81, OPA3, KLHDC10, A1BG, RD3, NOTCH3, TECTA, C6orf118, KCTD5, UQCRB, PRKCB, CAPZA2, CD99L2, CAAP1, PLEKHA5, SLC25A17, CBX7, CHST4, HEG1, SQOR, GALNT1, FJX1, FGF3, ZNF644, PPP2R3A, NLRC3, FTCD, ANGEL1, COL4A5, GRHL1, SH2B1, MS4A10, SNX13, GNA11, ARID3A, IMPACT, MIER2, C12orf56, EMB, COL6A3, TTL, CEP192, FOXD4L1, THOC1, RRP1B, MICB, MSL2, GLB1, BLTP1, SOSTDC1, SMIM12, ESRRG, FURIN, UBR5, HSPE1, FAM234A, TSPYL5, DNAAF5, SERPINE1, UBE3B, CXCR2, ADAMTS15, PCDHB15, LRRIQ1, KCMF1, TLR9, ZSCAN10, CHTOP, FSCB, PLCXD1, DQX1, PMS2, DMKN, SCAF1, CHKA, CCNY, KIF2B, HIVEP3, GALNT18, HSPA12B, NLRX1, KCNN3, PLK2, MXD4, C6orf58, MPDZ, LRRC37B, EXOC7, FBXL18, COL1A1, SORBS1, BIN1, P2RY14, ZNF44, ELAVL3, FOCAD, SLITRK2, TCOF1, UBLCP1, FBXO32, APBB1IP, FCRL5, RNF144B, AOX1, SIGLEC1, ARC, TMC4, SPHKAP, FMN1, TTN, CYP11A1, HCK, MAG, IMMP2L, HEMGN, ADAMTS14, RPRM, KRTAP10-11, CELSR1, PIGX, AICDA, CLYBL, SSPN, NAA30, EIF1, TF, SMC4, TNS1, CNTN5, AGAP6, LTF, VPS35, ALG1, GRXCR1, CNOT7, LAMA2, ZFC3H1, HEATR5A, RBM25, ADH7, ENOSF1, TPP2, HNRNPK, ROBO2, GULP1, BEX5, SPATC1L, COG7, TFEC, SANBR, SLC12A1, KDM5C, PAX3, ALS2, HOMER2, MICALL1, SLC5A2, PLD5, ARFGEF1, FBXO25, TAS2R46, FOXD4, INPP1, HLA-DOA, WIPI2, PLET1, WASF3, ITGA1, TET2, AACS, OR5D18, LOXHD1, KCNB2, GRIK3, MAGT1, DSC3, GALNT16, OR4S2, CCDC80, DNAH2, AGBL1, PLPPR1, IP6K2, NOTO, CD163L1, SV2B, MYH2, KCNC2, EYS, CNTNAP2, ATP6AP1, HECW1, APCS, PRDM12, TSGA13, LMLN, PROK2, PRLH, NF1, PAQR5, PNLIP, OTOP1, MAGED1, GIGYF2, MKI67, UHMK1, FAM162A, KIF1B, PRDM5, CACNA1I, CEP170B, CCDC158, ZIK1, CUL1, OPHN1, ALDH1B1, CYLC1, RBM33, WEE1, NAP1L3, CD93, BTN3A1, NDUFA5, TOGARAM2, PCDHB9, F2RL2, TARS3, LRP1, NAP1L1, WNT5A, ANKRD11, EME2, ZNF276, CHADL, SRL, PCDHB1, WDR44, CNOT3, MTM1, GSPT2, POR, MS4A6E, KIF4B, KCNA2, GARRE1, POLG2, AWAT1, TSC2, PHKA2, ZFP14, MAP3K20, CD3E, CLPSL1, C5, NNT, VEZF1, PDCD10, DDX39A, CYP2F1, BZW2, TAF6, OPRPN, ZNF624, GALNS, WDR64, LRBA, COL27A1, MRPS7, EPHA8, SYK, CLEC4A, SMAD4, CCT8L2, EFNA5, GCSH, ZNF609, RNF7, AHNAK2, KIF5C, SULF1, IL17RD, AMBN, RANBP17, USP54, MLXIPL, NPC1L1, GPRIN1, ADAM21, PKP2, ARHGAP36, NDUFA11, SLC26A1, NOS1, RECK, KCNA1, CDX2, FN1, DPP10, ZIC3, MAST3, TTI2, ATP1A3, LGR4, CACNA1S, ADAT1, SLITRK6, EIF4E, NUFIP2, PABIR3, KRT13, CYP2W1, POLH, AGO4, FLNB, TMEM254, MYH8, MBD5, PTPN21, NELFE, CCDC60, FMNL3, NRG3, KLB, GLT1D1, EMCN, USP49, NLGN4X, OR7G1, SPINK5, KAT2A, TP53, MTMR9, ECE1, FAM149B1, CXCL10, VWC2, ZNF543, ZC3H3, DRD2, TMC8, THAP3, CLEC4F, CSMD2, DSCAML1, SIGLEC9, B4GALT1, ARFGAP1, ZFP62, GTF3C1, CCL18, NXF3, CTSL, CDCP1, DNAH8, GDPD5, SLC9A3, TLK2, ABITRAM, OSER1, NDST3, CDKL3, CRLF2, MYO5A, DRD5, CACNA1A, GBF1, VAPA, CDH18, DNAJC11, HSD11B1L, FBXL7, CAD, ANXA10, HAVCR2, BAZ1B, SCAF11, PRR5, LCE2C, KDR, PTPRT, RP1L1, EIF3E, GRSF1, OR14A16, AHDC1, TBL3, XKR4, TRAF3, CMPK1, POLDIP3, ZNF841, ERVV-2, ZZEF1, SPECC1, PIRT, CHST12, FOXL2, ABCD1, IAPP, ETFDH, SORT1, SCN3B, TBC1D8B, LDLRAD4, CCDC88C, RNF6, TOP3A, FZD7, CLIP4, BLID, KCNT2, GFI1B, PCDH9, PCM1, RIMKLA, GLCCI1, SOX7, OR1D4, SYP, REEP3, EXD3, TAF5L, ELMO1, FCRLA, PFN2, IRGQ, PDE6B, TOM1L2, H2BW2, CLDN7, DTX4, TNRC6B, ILDR2, POU5F1B, KHNYN, MRTO4, NCOR2, MS4A7, A1CF, CASP14, COL1A2, TREH, MLLT1, CD55, ATXN7L3, USP9X, FERMT1, NCAPH2, TMBIM6, CDC42SE1, CALB2, PLXNA4, FDCSP, CLSTN1, NEBL, SNRPN, NXPE4, OVOL2, GRM4, LRRC41, DLG2, GPR83, ZFYVE28, ONECUT2, PI4KA, SOX8, TLX3, GPR180, LYNX1, SLC6A3, OR2AG2, NPW, RC3H1, NEXN, TSN, GPR149, AFF4, DEFB110, GGN, ARHGEF18, CKAP2, IPMK, CENPT, MADD, RIOX2, WDHD1, CACNA1B, S100A7A, PTPRK, TUBB1, VWA1, H6PD, NR3C2, PDXK, STK39, NTRK2, INSYN2B, NALCN, ITGA6, ZNF410, SYT8, NSG1, CDK5R1, EPHX2, SPEG, PHLDB1, RAG2, PEX5, OR8H2, SHMT1, RASGRF1, IFI27L1, BDKRB2, PPP1R16A, CRACR2A, RHO, AIFM2, COG5, LRRFIP2, AADACL3, CRB1, PROX2, UBE2QL1, SLC2A11, NLRP3, OR2AE1, CCDC86, NUTM2G, KCNQ2, TNF, B3GALT5, PDCD11, FXYD2, VAMP1, IL20, KCNJ5, MIOX, PCGF5, TTC3, NAA15, RSPH14, STS, DNAJC5B, DVL1, IL21R, MTHFSD, PIWIL4, HAS2, NUP85, MTCL2, GCN1, AFAP1, H3C2, RNF145, CDR2, PCYOX1L, MOBP, CARNMT1, C10orf88, SCD5, DZIP3, CD300E, KIF20B, ANKRD35, ATRX, FGF5, FOXK1, ZBTB44, NCAPD3, OMA1, BOD1L2, ELF4, DDX46, LRTM3, ADH1B, RITA1, CEP350, USP8, TENT4B, POTEE, APOL3, ZNF347, WFDC10B, ODAD4, PTGER1, GPC6, SLC39A8, AP1S3, H1-4, FLT3, KLF12, TRIP12, PLEC, DSG2, ACAN, PAQR3, ZIC5, CATSPERG, MEGF6, RECQL5, GRIPAP1, PCDHGC5, RAPGEF4, USP13, RAPH1, ADRA1A, PDZD2, CGNL1, NFE2, GP2, ZNF143, SORCS1, SNTG2, LRFN1, SLC38A1, MYO1A, RASAL2, TRIM55, DPP9, KIT, ZNF692, ZNF530, USP22, MID2, ERBB4, TBC1D22B, PPP2R5C, SEZ6L, LACTB, TRIM21, F2RL1, WFIKKN1, TCN2, EML5, ACTL8, CEP164, NAV2, CUL7, FNDC5, ZBED4, CTTNBP2, CHIC1, KMT2A, SLC7A4, MAOA, SENP7, BAIAP2L2, CCDC43, SCNN1B, TXNL4B, DIP2A, ANKRD30A, NUP98, SYNCRIP, ABCB11, CYP46A1, ZNF337, GTF2A1L, DDB1, CLEC14A, WNK4, NOTCH2, TRPC3, KLK6, THAP2, PPP2R5A
